Paper: PMC4141024
Gene lists read by software from the paper's tables and supplementary files (Rummagene). Names were converted to human gene symbols, whatever the organism studied; row order is not kept.

Column: v1.xml-Table_1-Unnamed_10
Genes (10): ARHGAP24, CAV1, ITGA9, MEIS1, SCN10A, SCN5A, SOX5, TBX3, TBX5, WNT11

Column: v1.xml-Table_2-Unnamed_8
Genes (9): ARHGAP24, CAV1, FADS2, KCND3, LRCH1, MEIS1, MICU2, SCN10A, TBX3
